Paper: PMC10859102
Source: Rummagene, which extracts columns of genes from supplementary tables. Genes are given as human symbols even where the study used another organism, and not in the table's order.

Column: dmso-17-661.nxml-Table_1-UA_Transporter
Genes (8): SLC17A1, SLC22A7, SLC17A3, SLC22A12, SLC22A13, ABCC4, SLC22A8, ABCG2
